Source: Rummagene, which extracts columns of genes from supplementary tables. Genes are given as human symbols even where the study used another organism, and not in the table's order.

Genes (404): A2M, ABI3BP, ACE, ACTA2, ACTB, ACTG1, ACTN1, ACTN4, ADAMTS13, ADAMTSL2, ADAMTSL4, ADGRE5, ADH5, AFM, AGT, AHSG, AKR1A1, ALB, ALDOA, AMBP, ANG, AOC3, APCS, APOA1, APOA2, APOA4, APOB, APOC1, APOC2, APOC3, APOC4, APOD, APOE, APOF, APOH, APOL1, APOL3, APOM, ARHGAP1, ARPC2, ASGR2, ASL, ATRN, AXL, AZGP1, B3GNT2, B4GAT1, BCHE, BTD, C1QA, C1QB, C1QC, C1QTNF3, C1R, C1RL, C1S, C2, C3, C4A, C4B, C4BPA, C4BPB, C5, C6, C7, C8A, C8B, C8G, CA1, CA2, CA3, CA6, CACNA2D1, CADM1, CALD1, CALM1, CALR, CAMP, CAPG, CAPN2, CAPNS1, CAPZA1, CAT, CCDC126, CCL14, CD109, CD34, CD44, CD5L, CDH1, CDH13, CDH2, CDH5, CEACAM1, CETP, CFB, CFD, CFH, CFHR1, CFHR2, CFHR3, CFHR5, CFI, CFP, CHAD, CHL1, CLC, CLEC11A, CLEC3B, CLIC1, CLU, CNDP1, CNN2, CNTN1, COL1A1, COL1A2, COL3A1, COLEC10, COLEC11, COMP, CORO1C, COTL1, CP, CPA1, CPB2, CPN1, CPN2, CRISP3, CRP, CRTAC1, CSF1, CSTA, CTBS, CTSG, CTSS, CTSZ, DCD, DKK3, DLG2, DNM1L, DPEP2, DSG2, ECI1, ECM1, EEF1A1, EFEMP2, EHD1, ENG, ENPP2, EPHA1, ESD, EXT1, EXTL2, F10, F11, F13A1, F13B, F2, F5, F7, F9, FABP5, FBLN1, FCGBP, FCN2, FCN3, FETUB, FGA, FGFR1, FGL1, FGL2, FLT4, FN1, FUCA2, GAPDH, GC, GDI1, GGH, GLIPR2, GOLM1, GP1BA, GP5, GPI, GPLD1, GPNMB, GPX3, GRN, GSN, GSR, GSS, HABP2, HBA1, HBB, HBD, HEG1, HGFAC, HMCN1, HPX, HRG, HSP90AA1, HSP90B1, HSPA4, HSPA5, HSPA8, HSPB1, HSPG2, HTRA1, HYOU1, ICAM2, IDH1, IGF1, IGF2, IGFALS, IGFBP2, IGFBP3, IGFBP4, IGFBP5, IGFBP6, IGFBP7, IL1RAP, IL6ST, ITGB1, ITGB3, ITIH1, ITIH2, ITIH4, ITM2B, JAG1, KIT, KLKB1, KNG1, KRT1, KRT13, KRT2, KRT9, KRTDAP, LAMB1, LAMB2, LAMC1, LAP3, LCAT, LCN2, LCP1, LMNB1, LPA, LTF, LUM, LYVE1, LYZ, MADCAM1, MAN1A1, MAN2A1, MARCKS, MASP1, MASP2, MCAM, MDH1, MEGF8, MERTK, MIA3, MINPP1, MMP2, MMP3, MMP9, MMRN1, MMRN2, MPO, MSLN, MSN, MST1, MYH7, MYOC, NCAM1, NECTIN3, NEO1, NEXN, NID1, NRP1, NUCB1, OGN, OIT3, OLFM1, OLFM2, ORM1, ORM2, PCDH12, PCSK9, PCYOX1, PDIA3, PDLIM1, PEBP1, PF4V1, PGAM1, PGLYRP2, PI16, PLG, PLS3, PLTP, PLXDC2, PON1, PON3, PPBP, PPP1CC, PRCP, PRDX2, PRDX6, PROC, PROS1, PRSS1, PSAP, PSMA1, PSMA2, PSMA3, PSMA4, PSMA5, PSMA7, PSMB1, PSMB2, PSMB3, PSMB4, PSMB5, PSMB6, PSMB7, PSMB8, PSME1, PSME2, PTGDS, PTMA, PTPRG, PTPRJ, PTPRK, PYGL, QSOX1, RARRES2, RBP4, REG1A, RNASE1, RNASE2, RNASE4, RNPEP, ROBO4, RPLP2, SAA1, SAA2, SAA4, SCGB1A1, SCGB3A1, SDC1, SELENOP, SELL, SEPTIN2, SEPTIN7, SERPINA1, SERPINA10, SERPINA3, SERPINA4, SERPINA6, SERPINA7, SERPINC1, SERPIND1, SERPINF1, SERPINF2, SFTPB, SLC38A10, SLC3A2, SOD1, SOD3, SPARC, SPON1, SPP1, SPP2, SPTBN1, TCN2, TF, TFPI, TGFBI, THBS1, TIMP1, TIMP2, TKT, TNXB, TPM4, TTR, TYMP, UGP2, VASN, VASP, VCAM1, VCAN, VCL, VIM, VN1R3, VNN1, VSIG4, VTN, VWF, WARS1, WDR1, YWHAB, YWHAE, YWHAG, YWHAH, YWHAZ, ZYX
Column: 13075_2023_3243_MOESM1_ESM.csv--Table_S1_Differentially_expressed_proteins_of_anti-MDA5_DM_versus_healthy_control; 13075_2023_3243_MOESM1_ESM.csv--Unnamed_1
Caption: By LC–MS/MS analysis, we identified a total of 4**1**  Additional file 1: Table S1. Differentially expressed proteins of MDA5+ DM versus healthy control

Genes (75): AFM, AHSG, ALB, APOL1, APOM, APP, AXL, B3GNT2, BCHE, BMP1, CD84, CLEC3B, CNTN1, COL18A1, COL6A1, CRISP3, DLG2, DNM1L, F11, F13A1, FABP5, FAM20C, FBLN2, FBN1, FCGBP, FETUB, GP5, GPI, GSN, HGFAC, HRG, HSP90AA1, ICAM1, IGF2, IGFALS, IGFBP3, IL1R2, ITGB3, ITM2B, KLKB1, KNG1, KRT13, LAMA2, LBP, LRP1, LTA4H, MRC1, MTPN, NID1, OIT3, PF4, PF4V1, PGAM1, PGLYRP2, PPBP, PTPRJ, PTX3, ROBO4, SAA1, SAA2, SELL, SERPINA11, SERPINA3, SERPINA4, SFTPB, SHBG, SPP1, THBS1, TKT, TREML1, TSKU, VSIG4, WARS1, YWHAE, YWHAG
Column: 13075_2023_3243_MOESM2_ESM.csv--Table_S2_Differentially_expressed_proteins_of_MDA5_DM_with_RP-ILD_versus_MDA5_DM_without_RP-ILD; 13075_2023_3243_MOESM2_ESM.csv--Unnamed_1
Caption: identified changes in a total of 79 proteins in RP-ILD patients. Among these proteins, 3**2**  Additional file 2: Table S2. Differentially expressed proteins of MDA5+ DM with RP-ILD versus MDA5+ DM without RP-ILD

Paper: PMC10759429
